Paper: PMC10319845 (part 4 of 8)
Gene lists read by software from the paper's tables and supplementary files (Rummagene). Names were converted to human gene symbols, whatever the organism studied; row order is not kept.

Column: mmc2.xlsx-RelA_ChIPSeq_v_Ngo2020-Ngo_2020_RelA_Bound
Genes (94): CLIC4 CCL7 STK10 GCH1 ANGPTL4 GSDMD TNFAIP2 JAK2 BIRC3 PDLIM4 COL27A1 TNFAIP6 NFKBIA SLC7A2 SOD2 TNFAIP3 NINJ1 MICALL2 CDK6 CD44 FOXS1 CXCL16 PHLDB1 STX11 PARP8 PIM1 GFPT2 RAB20 ICAM1 BAHCC1 SLC25A25 FAS HIVEP1 ZC3H12A VCAM1 CXCL2 CXCL5 RELB RHBDF2 ATP2B4 PSMB10 TMEM200B GEM CCL2 GBP2 CD83 NFKBIZ TRAF3 NOCT NFKBIB NFKB1 RND1 IRF1 TNIP1 IL15RA PDGFB KLHL25 UAP1 ZSWIM4 RAB8B BID ALPK1 CXCL1 CCL20 TAPBP TRIM47 NFKBIE RNF19B IL33R NFKBID CXCL10 RASGEF1B BCL3 GSAP NFATC1 TJP2 ITPKC RIPK2 CSF1 SLC2A6 MAP3K8 STAT5A NFKB2 CAMKK2 BIRC2 TNF RGS16 RRAD CX3CL1 TLR2 GADD45B CCL5 PTX3 MFHAS1

Column: mmc2.xlsx-RelA_ChIPSeq_v_Ngo2020-Ngo-SUM149_Common
Genes (71): KLHL25 RRAD SOD2 CXCL16 GADD45B ICAM1 RHBDF2 PARP8 BIRC3 BID CXCL10 NINJ1 BIRC2 CXCL2 CAMKK2 NFKB2 NFKBIB MFHAS1 PHLDB1 BCL3 CCL20 GEM ATP2B4 ALPK1 GFPT2 PDGFB TLR2 SLC2A6 TNF CSF1 TNFAIP3 HIVEP1 IL33R TAPBP RND1 TJP2 NFKBIZ FAS COL27A1 RIPK2 CD44 CD83 TNFAIP2 GCH1 CLIC4 IRF1 NFKB1 GSDMD GSAP TRIM47 ZC3H12A BAHCC1 ANGPTL4 MAP3K8 ITPKC NOCT ZSWIM4 NFATC1 PTX3 STX11 NFKBIA NFKBID CXCL1 CDK6 RELB STK10 NFKBIE TRAF3 PDLIM4 TNIP1 CX3CL1

Column: mmc2.xlsx-RelA_ChIPSeq_v_Ngo2020-Ngo-MDA-MB-231_Common
Genes (57): CAMKK2 TAPBP CXCL1 NOCT STX11 NINJ1 PARP8 TNFAIP3 NFKBIE TNIP1 ZC3H12A GCH1 BIRC3 NFKB2 TNF TRIM47 IRF1 NFKB1 PHLDB1 CDK6 CD83 RELB BID NFKBIA RIPK2 TNFAIP2 GEM HIVEP1 ITPKC BAHCC1 ICAM1 RRAD BCL3 NFKBIB RHBDF2 KLHL25 NFATC1 COL27A1 PDLIM4 CSF1 TJP2 TRAF3 CXCL2 CLIC4 CXCL16 MAP3K8 NFKBIZ NFKBID BIRC2 PTX3 ZSWIM4 TLR2 ALPK1 STAT5A GADD45B ATP2B4 PDGFB

Column: mmc2.xlsx-EZH2_pos_H3K27me3_neg_NFKB_pos-Gene_Symbol
Genes (81): C2CD2 LGALSL BNIP3 ELFN2 NFKBIA RNF207 CREB1 ARHGEF40 SDC4 VGLL4 CCN1 TRAF1 KLHL36 C6orf62 SMURF1 PTPRU ICAM1 DTNA OAS3 STAT5A CD83 PARP8 AXL MAP3K5 NR4A1 H2BC5 HMGXB4 KANSL1L CDK8 JUN CYB561 ZHX2 CLTC TP53BP2 MARVELD1 IMMP2L IRF1 PLEKHA1 CCDC122 SLC35E1 PTPN3 SLC31A2 IER5L APBB2 S100A6 ANKRD33B RRAD PDE4A CA11 ARRB1 LIMK2 HSPA4L SEPTIN8 NR3C2 IGDCC4 ZBTB14 EIF4A2 LIMD2 CDC27 RTN4RL2 H1-4 CIRBP UNKL EPB41L4B HHAT FLNA ERN1 CKAP4 PLLP FMNL3 CAMK1D FCHSD2 PFN1 NUAK1 NFKBIE MEIS2 KCTD11 NFKB2 NDNF CHST15 TRIB3

Column: mmc4.xlsx-231_EZH2_pos_siE_down_up-siEZH2_Down_Only
Caption: had an absolute value log2 fold change in expression greater than 1 (Figure 2A, **Table S3**)  Table S3. EZH2 regulated and co-occupied genes, related to Figures 2–3 and S3
Genes (1795): HASPIN SURF2 POLA1 PALS1 MPV17L2 GCDH LPP NAA15 ZNF761 GLRX3 GOLGA7 MRPL30 DERL2 MRPL13 DENND1B TRIB2 SLC25A32 ITPKC CMPK1 MYEOV AIFM2 TSN YARS2 TRAP1 NSMCE3 EHD4 MEF2D TMEM9B RFC2 POMK FTH1 AK6 ZKSCAN5 PPA2 GPSM3 ABRACL THOC5 TMEM150A LUZP1 PRPF19 TSR2 MRPS9 CDH2 SMN1 RBIS SEC23A PSMC5 CLUH SLC25A22 NOL9 RNMT UCP2 PIK3C3 DDX47 ARHGAP11A WDR73 HNRNPH3 ZNF260 MPZL3 SHQ1 PHF6 RPE PRPF3 UBAP2 ZC3H15 CNOT7 PPP4C TNRC6A CD2BP2 NOL11 MBOAT7 CAMSAP2 MRPS17 SOX9 FBXW11 TIMM23B SREK1IP1 ARID5A G3BP1 BTF3L4 TRIM16 SRCAP NDUFB3 TYW3 KLHL11 TMEM81 NARS1 UQCC3 TULP4 ZFYVE26 SLC25A17 ZC3H18 SAA2 GXYLT1 SLC25A44 MCM3 SLC25A38 PAN3 RNF138 FBXL20 SUPV3L1 TUG1 NFE2L1 MCM7 IMP4 NT5DC3 RBM12 NUDT21 GTPBP1 MICOS13 AMMECR1 SCML1 MASTL USP1 CCNJL CCNG1 BAG4 C8orf33 ZSCAN25 DERL1 ZNF302 STK35 CDC26 GOLGB1 GABARAPL1 LMNB1 RPUSD4 COPS4 NAT9 VMA12 IMPA1 RPL13A LCOR CANT1 UBE3A ZNF286A NDC1 MRPS25 TFDP1 YARS1 RTCB UTP18 IFRD2 PPM1L URB2 NCDN SNRPB2 GEMIN5 MEX3C MARCKS XPO7 NOLC1 ING5 UTP4 RBM27 NR2C2AP RRAGB CFAP298 SMIM13 IFT20 GINS3 NKAPD1 AARSD1 E2F5 RPP30 RBAK GPR87 TOMM70 UTP11 NPAT DDX28 ID3 TFB2M H2BC1 TRIM44 YLPM1 SCARB1 TNPO3 PRRC2A COA7 ME2 DEPDC1B ZNF629 MORN4 MAU2 RABEP1 DCAF17 ZDHHC6 LIAS PLAGL2 RASSF1 ADNP2 SNX24 VDAC2 VPS37B SLC9A8 FDPS SRPK1 RNF44 B3GALNT2 ZNF263 TBK1 ZBED11 GNL2 DDX18 PAICS ANAPC1 FGD4 ANKS1A ABRAXAS2 ZNF875 MB21D2 ALG8 TXLNA CDCA7L NUP42 RPS29 MRPL42 BTG3 GATAD2A SP140 RANBP1 FTO PSIP1 PTPN1 NSUN2 PIP5K1A SLC3A2 RPL34 TAF9B MRM3 FOXM1 ABL2 FASTKD5 PSME4 ZFP30 TMEM260 RDH13 RRAS2 NUP214 SSH1 TOP1 RRM1 EFTUD2 TLCD4 UTP3 ZNF354B ATP6V1A WDR3 BAZ1B SYNCRIP HAUS1 DUSP11 IBA57 NUS1 NUP153 POLR3F MRM1 DNTTIP2 PSMD5 DDX19A PHF5A DPM2 ZNF10 NUP160 RPS6KA1 CHCHD7 PDXP DENR H2BC18 CDCA5 LMNB2 ASNSD1 BZW2 MRPL45 GAR1 MIMS1 WRN CNBP GNPNAT1 ARID3B TMEM248 RNF144B ZNF850 EBNA1BP2 COX7A2L DND1 PNPT1 NIPA1 KIF21A ARB2A BICD2 NUTF2 LARP1 CIAO2A SLBP ZNF527 CNOT3 LDLRAD3 AKAP19 GDI1 FBXL13 FMN1 RSRC1 PES1 SETD5 LOC389831 TGDS RSBN1 RBM15 LARP4 IL24 AP1G2 MYSM1 CRCP BAG1 TFAM FAM13B UPF1 SCLY RALA TP53 UGDH TRIM35 SLU7 NCAPH GMPS MTOR MAP3K2 HIPK2 API5 MAEA MED4 ILF3 SKP1 DHCR24 ALKBH8 SEPSECS ALKBH6 NOP16 TAF8 SETD2 EIF2B2 DCTD RAN QSER1 SUZ12 TMEM201 SLC2A3 RFT1 RBM17 ADAMTS12 POGLUT3 TMEM126B RC3H2 PYURF PRKAR1B TIMM13 ETNK1 TRIO AHCTF1 MOSPD1 RPL17 CAD ENTR1 DNAJC25 ZNF649 MAP7D3 MLF1 ZC3H7A WDR43 NUP98 HELQ TPRA1 SDHC ZNF699 RBM39 PTPN2 LARS2 TIMM17A RBM19 EIF5 PAIP2B ZRANB1 STK38 TARS1 MMS22L AKT1S1 RBM15B ACER3 IRS1 SLC25A26 CSRNP1 USP13 SLC1A5 TSC1 PREPL TNPO2 HDAC2 ZZZ3 BICC1 MSH6 OSGIN1 HKDC1 ARHGEF35 TIMM10B FBXO21 SOAT1 BRCA2 EXOSC5 NCAPD3 MYBBP1A C3orf38 AVPI1 PPIB LIN7C KDM4A PRPF4 CIPC TPRKB MDH2 RABGGTB PHF8 WBP1L METTL16 POLE3 INAVA CTR9 FANCD2 PDAP1 GHITM NT5C2 ERG28 CCT8 NEU3 CHFR PRPS2 PRPF38B TUBE1 CUL5 C5orf22 RIF1 ZNF274 NEU1 STRAP PTEN CMSS1 METTL2A ZFAND1 ENTPD6 NLRP2 ARHGAP32 PTPN21 ZNF331 SNRNP48 WAC EIF4G1 TXN ZNF57 PEG10 OGFRL1 SELENOI CENPN NR2C2 ARL4A DUT STX17 LNX2 TERF1 TMEM182 XRCC2 KCTD9 TRIM39 AKAP11 SNAPC1 BYSL TIGD7 ANKHD1-EIF4EBP3 WDR77 SMC3 FEM1A PTGES3L-AARSD1 TMED8 TUBGCP3 JOSD1 TIGD2 ATG13 LDHA GTF3C2 MCMBP SSRP1 FAM241B CHRAC1 SNX8 RPS10-NUDT3 VDAC1 CRY1 SLIRP KIF2C DIAPH1 FARSA VPS13A SNRPA1 ZNF346 HEMK2 UBFD1 FST RIOK1 UTP20 MKI67 SIK3 OPHN1 ZNF740 TESK2 NAT10 HNRNPL NFXL1 CHD1 ZDHHC18 VWDE HSPE1 ATF5 UBP1 PPME1 DHX15 CCNT1 NUP188 ERH POLR3C DNA2 SMC1A HPS4 RBM22 RPS5 CHMP1B MED12L GRPEL2 MRFAP1 ASB13 RPS6 EXO1 EIF2S2 CUL4B CCNH TBC1D12 OSBPL2 PAK1IP1 BCL2L2 STARD7 CCT4 CRTC3 ZDBF2 RAB11FIP4 RINT1 CLP1 TRIM37 ARID2 C1orf116 TGS1 IPO5 TAF11 SLC20A2 FAM20B DPM1 RDH11 AZIN1 SYNE2 PABPN1 RIT1 CSF2 PRKACA CTNS STRN4 DENND5A RBMXL1 DESI1 FBXO9 TMX2 LMO7 PMS1 RAB9A CDKL1 SRP19 FADS1 ZNF45 MAX UBA2 PSMA3 TRAK1 DHX36 DSTYK ZBED6 BOD1L1 UBE4A PUS7 CA5B MRPL3 RBBP9 TXLNG SMG6 ZNF736 GOSR2 SLC41A1 FBXO34 SMG7 HDGF INTS10 ZNF473 RIPK1 VIPAS39 SMYD5 LOC102724428 PTDSS2 DKK1 ZNF384 POLR2B DHX34 NUP50 ZNF12 TPTEP2-CSNK1E ZNF451 HS3ST3A1 ZFAND2A KLF12 PRPF38A MTPAP PUS3 USP38 GID4 TTC21B MIS12 MYEF2 ESF1 TOMM40 AKT2 NME7 UBE4B KAT6A PDCD2L ALKBH5 ZNF639 IL1A ZBTB6 BRPF1 CHCHD2 TFCP2 PRRG1 MED22 ECT2 TSLIG2 TAF2 FLG ZSCAN12 DNAJA3 THAP5 KPNA6 DDA1 LIMK1 CERS6 GPAM SINHCAF FAM216A PGD PPP1R15B KATNBL1 YTHDF2 SRSF5 C11orf58 OGA GFPT1 SH2D3A RPS3A HTR1D CSNK1E XPNPEP3 PNO1 NATD1 OLA1 FAM89B ASCC3 FANCB HUWE1 FAT4 MGA HSPA4 RPL35A AP2S1 PRMT5 AP1AR PPP1R15A RAPGEF6 DUS4L MTBP ZNF142 PAIP2 BRAP SLC35A2 EVI2A MAPK14 ODR4 PIP5K1C KLHL5 F2RL2 PDCD10 RFXANK UPF3B UBL3 KARS1 HEATR1 PYGL IL1R1 SRP9 EIF3A SRSF1 TAF1A H3C1 SRSF7 PCBD2 E2F1 IL12A SETD3 SMN2 ZNF165 ALS2 ZDHHC9 RPL21 UBE3C DHX37 ANKRD46 SRSF3 SNRPG TSPYL2 TRIM27 MSH2 PM20D2 PTOV1 RBMX PPP4R1 KDM6B AKAP10 ZNF607 LDHB MIEF1 YDJC ZNF844 BCAT1 NF1 KHDC4 RCN2 HPS5 PPP1R9A MARK2 NIFK ZFP62 R3HCC1L EIF3M AEN DENND1A PDP2 OSBPL11 SNX5 EDRF1 CELF1 SPECC1L RBBP4 GTPBP4 NASP TTC7B ZNF544 CDC45 RAB5IF RSL24D1 TRIT1 SOCS4 RRP1 SEC24A STMN1 ZNF770 CYCS DUSP5 ALMS1 MGST1 ZC3H13 ARV1 NIPA2 DNAJC5 PPP4R3B SENP2 NUCLEOLIN ZNF638 MTHFD1 GAS2L3 CDC40 PKP3 PPP1R11 CISD1 ZBTB35 M6PR ZMYM4 EXTL2 PCNX4 ANKRD11 SDE2 PPIE EIF5B DPY19L3 RADX SOCS3 MBTD1 PHLDA1 PCF11 ASXL1 FAM117B IVNS1ABP ZNF322 MDN1 USP7 PLS1 GEM ANGEL2 PTS CYRIB NEMP1 KCTD7 ZNF670 SZRD1 ANKRD28 ZNF594 OXSR1 MARCHF8 SNX30 PPCDC HCFC1 BMS1 SYS1 DNAJC16 SCAF4 LSM12 FLAD1 ADGRF1 CDK2 TDG FAF1 SERPINB2 MRPL47 YTHDC1 SLAMF7 MCCC2 NEDD4L ZNF585B TK2 BRF2 SUPT6H PSMG1 RANGRF RMND5A ACBD7 RPF2 CNOT9 ACACA EIF4H PCK2 GABPA PRSS3 CIP2A GOLT1B CCDC43 TOX ZCCHC4 IL6 TRMT13 CBLL1 PBX2 SDAD1 SNRPD1 CHORDC1 CCT6A TCF20 ARAP2 MDM2 EIF4A1 RNASEH2C NPM1 EIF3B PSMD12 CHAF1B TPP2 WSB2 URB1 MYL12A USP53 SLC7A1 RPL24 CHM CEP152 GGCT TPD52 WRNIP1 CCNC POFUT4 EXOSC9 LETMD1 OSGIN2 TMEM106C AQR SLC45A3 NARS2 QTRT2 F2R RBM38 TMEM156 NSA2 FEM1C RMC1 POLD3 SDHD NEK7 CXADR USP39 LPXN TRIM68 SPPL3 LUC7L3 GCFC2 GARIN5A PDE12 TIMM50 EYA4 OAZ2 TICRR LTO1 PMAIP1 SND1 RB1CC1 AIMP2 ANO6 SHOC1 TCOF1 LTN1 CNST BLTP2 MFSD2A ZNF146 AHSA1 SAAL1 FANCI ZPR1 TMCC1 DDX6 NISCH RNF4 ADGRA3 SLC39A8 AMER1 CENPU ATAD2 CDC5L TSPAN3 RBM33 EIF2B3 CACYBP LYAR RBM26 INPP5A EYA3 TNFSF18 CDC42SE2 IRS2 NCOA7 MTMR1 RALGAPA2 TXNL4B POC5 OXR1 DMAC1 MCM2 PRMT1 TMEM168 DNHD1 OFD1 PIGA KATNB1 H2AZ1 FBXO17 SMIM7 AGK FAM120AOS BCL7B KCTD10 GLO1 ATP6V0C PDCD11 TRIP12 POLR3H HSP90AB1 TMEM138 BIRC6 BCL2L2-PABPN1 GSR C15orf61 DMXL1 INTS14 ZWINT RIOK3 DICER1 RNF169 MICB GADD45A LSM3 HSPA9 MYOF GET4 PHC2 L2HGDH DDB1 SMG8 UTP14A EIF2AK4 BLOC1S2 ENY2 MTHFS SART3 DPH2 LCP1 RRM2 HNRNPAB RAB8A ZC3H8 SERBP1 ABTB2 C2CD2L RPLP0 PARN PTDSS1 GATC E2F4 RNF185 FRMD6 CLNS1A TENT4A ARL14 SPATA2 POLR3K DIPK2A MED10 POMP RCL1 TAF4B NMT2 EP400 SAA1 RPS27 UFM1 HNRNPDL DNAH14 KPNA3 SEC23B NCBP2 MED9 RRP9 PSMA5 PRR13 ZNF420 EPG5 MALT1 HNRNPU ZNF780B CSKMT CTH DDX46 NUP205 ZNF417 CNOT4 SF3A3 G6PC3 RLIG1 CHMP4C KRT18 BUD23 TRAF2 ZNF852 ZNF180 KHSRP THADA ABCF2 RAB8B MTFP1 NUDCD1 MRPL19 GPT2 AP2M1 STARD10 SAT2 ZFP91 METTL5 BRMS1L PPP2R2D INTS9 NDFIP2 UBE2D3 BIRC5 CENPO ARPC1A NECAP1 CSNK2A2 TTL MRPS30 LZIC TMBIM6 PSME3IP1 FUBP3 POGZ TCTN3 RAD51AP1 PLCB4 ABCA5 FAT3 RPL22 BCL2L13 NUDT14 CHCHD3 ZNF121 ZNF680 RPL22L1 MRPL49 NOP58 ORC6 PTPDC1 COQ8A SYBU MRM2 PDPR RPS6KA5 SUPT16H OBI1 DOHH MTFR1 SIRAL2 TTF2 TIGD1 RBM8A PSENEN XPO6 C2CD3 NOL8 YWHAQ CWC22 AIRIM SS18L2 IQCC MBD4 SNU13 TAF1D MTREX DDX55 HNRNPA1 PA2G4 CSRP2 PRRG2 ZSCAN32 DIAPH3 TRAPPC2 PLEKHA8 TMEM184A ADK RPL9 GFM1 PURB SEC22B SDR42E1 CTDSPL2 NUP54 MRPL35 GID8 KRABD4 MRPS27 PEF1 NUP93 HMGXB3 NOAZFP SLC43A3 ZNF625 DARS2 EAPP AADAT NBDY DBF4B RPS13 ZNG1A NUP133 SMARCA5 EXOSC2 NEDD1 MAP3K9 CHMP4A SNRPD3 CDC6 MCPH1 SLC25A19 CAPZA2 MAFK POM121 NLE1 DCLRE1C DYRK1A ZNF33A ENOPH1 STIL HSD17B12 RELB ALG2 VMA21 WDR36 PRDM4 CLCN4 TMF1 USP9X ORMDL1 OTUD6B RUNX1 SRSF2 FEN1 FOXN3 VPS26A SLC25A13 NIP7 ANKRD18B VIRMA UPF2 RBMS2 IL23A DMBT1 ERBIN WDR46 ZNF232 NXPE3 QTMAN RNF43 STYK1 GUCD1 PKP2 ITGA3 TMX3 SMCR8 MRPL39 NFKBIB UQCC1 RMP64 CHML TCERG1 PHTF2 EEIG2 NDUFAF4 GOT2 EPB41L5 ZC3H12C MOB1A NCBP1 KCTD5 DLC1 EPB41 XPO5 ARL8B PSME3 RAP1B H2BC3 AP3M1 GPATCH8 WTAP RRN3 TGIF1 MRPS16 TIAM1 CNNM3 PEA15 RCHY1 RPAP2 TOMM20 MRPS35 PACS2 BBS5 SYDE1 PPIP5K2 PTBP2 PIK3C2A DHPS ZCCHC7 CARHSP1 ZNF93 PRPF40A TBC1D15 WDR25 POLR1E ZMAT2 MRPS15 TRMT11 ZNF608 URM1 COQ7 DDX52 XRCC3 PRRC2C CBX1 ATXN1L EED FERMT1 MAT2A PUM3 KRR1 COL12A1 COPS8 ZNF772 TMEM167A TRUB2 TRIM33 ETF1 CILK1 LRBA VAMP2 PLPBP SLC16A1 STX7 COMMD9 SNRPE LAS1L AP3D1 GNL3 FBXW2 INPP5K CCT3 ZNF525 TXNL1 ATM SAE1 ZNF24 NAF1 POLR2C SHROOM3 UBE2N YJU2 ZNF317 CEP83 PIGY ING3 ZNF281 TRAF4 DDIT3 MRPL37 GLRX5 MYORG GEMIN4 PSMD11 CCNG2 RPIA ARPC5L SMG9 POLR1D PSMD8 SLC1A3 CHD1L RPS3 CTPS1 FOXO3B PHF19 C19orf25 H4C1 CDC42 LTAP1 GPRC5A BCAS2 GPN3 CALD1 SGTA EIF4B CLPB METAP2 RPL7 TMEM186 CYB5R5 ARL4C NAXE ADNP TFPI CXCL2 PTGES2 RNF121 RPA3 EID2 UBR4 CSNK2A1 SAMD12 NFYA MFN2 RAD21 PSPC1 RUVBL1 NAPB TAB2 SPEN NR1D2 NEDD8-MDP1 SRP72 CDC25A MECP2 RNASEK KHDC1 DAZAP2 TFRC UBE2D2 PTPRK NOP56 MROH1 CDK20 ZNF587B RFC3 WARS2 AK2 MMGT1 BRIX1 ZNF445 SEC23IP RAD54L DDX10 ZNF562 BIRC3 ILRUN TBC1D4 ATP6V0B AGPAT5 PALB2 NCAPD2 RPL10A TTLL5 TIMM9 ELK1 NOCT RAP1GAP2 MARCHF6 B3GNT3 POLR2H RABGAP1 FERMT2 ACTBL2 STK4 PLA2G4A TRNT1 LANCL1 NOP2 ETS2 CCT7 CBLB CEP97 EIF3E AGO1 METTL2B MKKS HAUS2 ZNF283 UVRAG CHERP ADAMTS6 BLM EARS2 INKA2 TMEM39A NUDT15 REPS2 MNS1 RNF103-CHMP3 TRA2A PPHLN1 ZNG1E HERC2 KPNA4 CDK6 TBL1X MAPK1 IFRD1 DIO2 RSKR AIMP1 GPR176 MXD1 ARHGAP42 FRS2 DDTL TUT4 SF3B4 ZNF507 EPM2AIP1 WBP2 ZCCHC10 SLC45A4 FDFT1 PABIR1 TGIF2-RAB5IF TBC1D20 HNRNPC HSF2 NAA25 RNASEH2B CFAP20 ECPAS GULP1 UBAP2L BCLAF1 SSBP1 FSTL1 CHKA ANKEF1 TASP1 POLR1G GRWD1 ATP6V0A2 SNRNP27 UBL7 PTPRR TIMM44 VCL PITPNB ANKHD1 CASP4 TRMT10C ABI2 KIAA0753 IDI1 ZNF266 PCNP BKGD PSMD1 MIX23 GPKOW PISD GOT1 PFKM MAPKAPK5 PHF3 PVR C1QBP LPAR1 DKC1 RPS25 BCCIP CCDC6 GPATCH4 GCLC PTCD3 ZNF442 ANKRD1 POGK FLCN INSIG1 CHMP3 SPRTN SETD1A PUM1 ZNF652 KIAA1671 NDUFA3 EEF1E1 TRMT61A SLC7A11 NEDD8 TTC17 PRKAA1 TWNK DDI2 NFYB IFT56 ZNHIT3 GTPBP8 ESCO1 ACAD8 IMMP1L ITPRIPL2 NF2 GDE1 CUTA TMEM45A LETM1 HNRNPA0 MRPL4 NLK THUMPD1 REXO4 HAUS6 SF1 WDR75 SSB RBM25 GART VAC14 ZNF90 TMPPE PMM2 LRPPRC SON ATAD5 GUF1 CENPQ GPD2 WDR45B AARS1 AP3M2 RBM18 DDX21 SPCS3 ATXN2 WDR81 SMARCC1 YBX3 GRK6 RRP12 SPRING1 MUSK FAM241A MED7 KDM2A SCO1 EIF2S1 MCM8 KPNB1 TIPIN LGALS8 GTF2H1 EZH2 ZNF33B SLC25A24 FJX1 HSPD1 ECHDC1 HIVEP2 ZFAND3 KLHL18 MTIF2 MTHFD2 ARHGEF18 CCNL1 KAT7 COA6 CNOT6 CWF19L1 CARNMT1 KANSL3 DNAJC17 ISCA1 CRIM1 PHLPP1 SMG5 KLHL24 HSPA13 POLR2D CHAF1A CEBPZ ALDH16A1 JTB CNOT1 ABCF1 ZNF48 CASP2 EEF1G TACSTD2 OARD1 IPO7 PQBP1 PPT1 ZNF626 NOL10 NOL6 ZNF460 FBXO41 AUNIP ATP6V1C1 LEPROTL1 WDR20 CSDE1 CCDC86 TRMT1 REXO1 TIFA BRD4 PHB2 MFAP3 DCAF16 ADGRG6 TFDP2 NOC3L UPP1 RPL27A RARA FKRP ELF1 PPM1K NCKAP5L HEATR3 TRPM7 DPH3 IARS1 IFT52 PATJ ZNHIT6 DNAJB4 EIF4G2 HELLS TRAF7 PRKAB1 DGUOK RELT PWP2 ALDH18A1 DCAF1 H2AC1 TUFT1 TMA16 INIP FANCM MTRF1L SRSF11 NADK2 AKTIP POLB TMEM268 OSBP NUP88 SPG21 MREG ATF3 SLC35H1 ASB2 HMGCS1 MLLT1 LAMP3 CDK7 CEP41 E2F3 GIGYF2 ZNF490 SEPHS2 RCBTB1 CAMSAP1 CCL28 GJA1 OXCT1 ARIH1 SLC5A6 PEX5 ELP5 PICK1 RBM12B SACS PACRGL NOP53 CDK12 BSDC1 DHX35 RPL23 WNK1 HMGN2 EAF1 SMPDL3B TENT4B UNG UROS GLOD4 PPP6C BNIP2 AXIN1 SAP18 MYCBP2 ST6GALNAC5 UTP15 ZDHHC21 ZDHHC17 SNRPF PITHD1 ZNF195 USP49 MST1R ARHGEF5 TTPAL HAS2 SLFN13 ZNF480 TBC1D30 PPIF SMIM15 CHEK1 RPL10 RNPS1 ANXA3 TGFB2 ZNF644 USP22 SH2D5 MISP

Column: mmc4.xlsx-231_EZH2_pos_siE_down_up-siEZH2_Up_Only
Caption: had an absolute value log2 fold change in expression greater than 1 (Figure 2A, **Table S3**)  Table S3. EZH2 regulated and co-occupied genes, related to Figures 2–3 and S3
Genes (1881): SARDH INSIG2 TTYH3 TMTC3 KIF13A ARFGAP3 ZNF486 PGAM1 COQ10B LRRC42 FKBP7 APOOL KCNIP3 MSANTD3-TMEFF1 IRAK1BP1 YIPF1 PJA1 PRR11 TAP1 WDR82 APPL1 MRI1 PKM MANEA MIGA1 SCRN2 BBIP1 ETV1 KNSTRN CALCOCO2 CCDC90B GTF2A1 TXNDC12 SCRN3 AKR1C1 DUSP10 CSPG4 PYM1 ZMYM3 DNAJB5 MORF4L1 GLG1 EPS15 ADORA2B EPHB2 CDKN3 PSMB2 MAP3K3 ECI2 PALM2AKAP2 TAP2 STK38L POC1B-GALNT4 PIMREG TMEM123 FN1 TMED4 PNKD PPID SSR2 ATP13A1 MTR CRYZ FAM20C SHPK CD47 BPHL LZTS2 CISD2 TAF13 SLC35F2 VEZF1 CERT1 HADHB SUPT5H SAMD9L TRIM34 CC2D1B CLGN TFPI2 CD58 PARP9 RRM2B CALR SLC30A7 RTL6 TLN2 BLVRA MON2 MAN1B1 BACH1 EML4 PPWD1 MRPS18B CCDC88A CKAP2 SOS2 C5orf15 S100A16 RAB21 PRSS23 TMEM267 TOGARAM1 NMI SLC11A2 MOSPD3 CRIPT LGALS1 APOBEC3C TMEM175 ZNF714 NPC1 USP5 KIF3B FAR1 DTD2 PBRM1 PNPLA6 STRN EPHB4 DAB2IP VKORC1L1 PSMB10 ZNF678 NIT1 CAPNS1 CYREN PARP4 VPS25 NSF PDE4D TMEM245 HTATIP2 MAN2B2 NIPSNAP1 GNPDA1 PIP4K2A CFL2 KLF10 SMG1 IL10RB MGLL ACSL3 EID1 ADAMTSL1 GSTCD IFI44 LPCAT1 TMED3 FIS1 ASB9 SNX1 IFIT3 MAPK12 SMURF2 TBL1XR1 PIP4P2 USP16 SCRN1 IRAK4 CCDC112 INPP5F SCG2 UFL1 ABHD3 SAP30 DLG1 HSPG2 PDE6D TOR4A HEATR6 MTPN DGKH PICALM WDR91 TIMP3 ZEB1 DDX60L NRP1 CCDC127 APC C1GALT1C1 SCAF11 VHL PXK ZNF516 GALNT4 NDUFS2 AGO4 RNPEP MED6 SHC1 RNF213 SERPINA1 CYP27C1 HSD3B7 PDLIM5 CPM SEMA3C HMGA2 CLIC1 LAMB1 MTMR12 NDP ANOS1 ARHGAP22 CAMK2G MED19 INSYN2B TAGLN2 DECR1 ZCCHC24 COPG1 CCDC167 DHX57 NT5E EXOC6 ANKRD9 ISY1 AOX1 IER3IP1 HPS6 GRAMD4 CPNE3 MDFIC C4orf33 BLZF1 PBX4 GLE1 SEC24C SYNPO SESN1 C19orf12 SLC25A46 PTPRE USO1 FCHSD1 NRSN2 ARHGEF2 SLC27A1 CASP3 GIT2 RAC2 CSF1 MAGED2 CHST4 TNFRSF1A NELFE RAB27B CALB2 ACBD3 CCDC68 XKR8 RALB C12orf75 CYTH1 FANCC C1QTNF6 DRAP1 MAP3K6 MIB1 TMX4 HMGN1 SLC71A1 NIPSNAP3A GLT8D1 TSNAX HFE ATP2B4 TMEM43 DAAM1 ESYT1 PRKAB2 SLC9A7 ITGA2 SLC30A6 PRR5L SPTLC3 STXBP5 CGGBP1 CD276 GNL3L RAD23B PYGB CAT LPCAT4 TFG MFSD1 NUBPL COG5 ITGA6 ILK ATP5PD RASSF4 RANBP6 LLGL1 SH3BP2 TENT2 ADGRG1 ALCAM VPS29 PLS3 ST8SIA4 ARLN CDKN2C HYCC2 SGCE SPOCD1 COL5A2 WDFY1 ERGIC3 TMEM94 DSN1 CFB MARCHF2 KITLG TMEM53 RHNO1 GOLGA1 CEP170 ZSCAN26 PTP4A2 TMEM219 OSBPL10 CAP2 ROR1 GINS1 ATL3 RHOBTB2 BORCS6 SPDEF IDH3G FEZ2 BTN2A1 IFITM3 PEX6 LTV1 CASP7 TRAPPC10 ATP7A LRRFIP2 GPR155 CD82 SLC38A1 DEF6 SLC35E4 JPH2 TGFB1I1 UGCG THBD NUCB1 CDK15 LYRM7 KRIT1 TMEM50B SPOPL ADAM19 HNMT COG4 METTL6 SEMA3B DNAJB1 MORC4 ANXA8L1 CD59 LZTR1 EMP3 HPCAL1 DENND3 TNFSF12 RFTN1 PYROXD1 SDHA GNPAT RBSN FPR1 TMEM167B ASF1A MBNL2 SOWAHC B3GAT3 APOL2 EHHADH RRAGA ZNF605 GALNT5 XYLT2 CHURC1 KAT2B ACOX1 TMEM59 ADGRL2 RGS4 SAFB KCNN4 STUB1 CCDC71L WWTR1 GOLGA2 SLC12A4 SH3TC1 SH3BGRL TET1 VPS16 SELENBP1 SCARB2 KIF20A LRRC57 MAPK6 LZTS1 ATP13A2 FYN PLXNB3 INPP5E ERCC5 SLC61A1 GATAD1 MT1X FYTTD1 G3BP2 ANKRD13C HABP4 FKTN RDH14 HSBP1L1 FMNL1 CCDC80 DDB2 IFT22 LGR4 EZR MICAL1 HMG20B IDE MEF2A YIPF4 ACBD5 RGL2 TMCO4 MEAK7 PCNA WIPI1 SLC18B1 UBR1 EXOC7 ENO1 RIGI HERC6 LYPLA1 GABPB2 ATOSA SLC25A20 LAMTOR3 SPIN1 TNIK TSC2 MTO1 TRPM4 EPHX4 PLAAT4 CCDC125 F3 CBR1 BIVM-ERCC5 C3orf18 TSPAN5 F2RL1 IGIP CAVIN3 RNF20 TPMT SAMD9 MORC3 HGSNAT MPP4 TRIM23 CTSD LAPTM5 CAPN1 FAM76A UCKL1 C1GALT1 SLC49A3 PIGV TM7SF3 OAS2 RASA1 HBP1 CHMP2A C11orf68 SH3GLB1 ALDH9A1 SPC24 WSB1 PDK1 GLI2 CASC3 MINDY2 PRTG ANKFY1 SPACA6 EI24 GNAI3 DCTN2 DUSP18 LAMP2 IFFO2 TCEAL9 ARID5B DPP8 EHBP1L1 RNF19A ETAA1 HERC3 ANK1 KCTD21 ZNF347 ZNF185 PLEKHG5 PML SORD LRP10 CARD19 TANK SIN3B PTER ZNF431 COL13A1 UTP23 CD24 STK39 DHRS7 ZNF860 CRTAP ELOVL5 CPA4 STXBP3 FNDC3A KANK1 IKBKE ARHGDIB KLHL20 PGGT1B GLB1L MAP3K1 PPP3CB ATP2B1 TRAPPC6B USP15 ANGPT1 ELOVL6 AVEN MT1E FAM217B CXCL11 SEC24D CFP BLOC1S1 SNX25 SERINC1 GNPTAB HLTF STPG1 PITRM1 KRT15 ADAT1 KLHL42 THSD4 KLHL4 MED11 MSANTD3 CHPF2 XPR1 NUP58 ACSL5 RNPEPL1 STC1 ZMYND8 C1orf216 STS ARF1 SUN1 UMAD1 KIAA0513 AP5S1 ACTR2 SMIM14 ITPRIP TPM3 FAXDC2 ETFB ANKIB1 KIAA0408 SIAE ANXA11 NHS SWAP70 CYBRD1 GBP2 LCORL NOD1 ST3GAL1 SHC3 PRPSAP1 GNG12 NLRP3 XRN1 SLC6A6 MAMDC2 PDIA5 ATG16L1 TMEM250 EIF4E2 MED29 DCP2 CD63 PRSS8 ZNF439 APMAP PRKCA ICMT TNPO1 B2M ZHX1 ROCK2 PAFAH1B3 SNX17 MTMR11 DUSP7 PLEKHG4B CRY2 ATP5F1C BHLHE40 ODAPH MAGED1 WEE1 ERGIC2 MAP3K13 MPLKIP SQOR GRAMD1B KHNYN ST3GAL6 CYTH2 TMEM140 TRIM14 IL1RAP MAGI3 CUL7 PLAG1 KYAT3 SLC50A1 GPC6 UBXN2A IFNGR1 PUDP SH3TC2 BSCL2 ACVR1 NTAN1 CAPN2 PSMF1 ABCD1 IFIT1 MAPK13 NAA20 KIF3C WT1 ZNF268 CHMP7 MANSC1 CLDND1 TNRC6B PTGR3 ACLY EFHC1 CDV3 RABGAP1L PROM2 BBS4 ZNF37A FMNL2 USP33 CAPRIN2 MAIP1 SLC38A4 TMED7 GCNT1 PLA2G15 VIM ZHX3 CNTRL MGST3 TOB2 LGALS3BP LY96 SUFU GNA13 BEX3 DENND6A MLKL GPAT3 SELPLG OPTN GSTO1 RHBDL2 HPS3 NNMT CPED1 RNASE4 TNC GXYLT2 RGS14 ANO10 TBC1D2B LDLRAP1 SLC39A13 RUNX2 GTF2B IQGAP3 WASHC4 ACSS3 CWC25 ERCC4 RAB3D VPS4B LAMB2 HIP1 F2RL3 CWC15 BTBD10 TPM1 RIN1 PIK3R2 PRRC1 UBE2G2 TMED5 CCDC91 POLR2K CHST11 PRELID2 CARD10 PAFAH2 C6orf47 CDON S100A13 GPATCH11 PRELID3B RABAC1 OASL TLR4 NT5C1B-RDH14 MMP1 ACSF2 SH2D4A INAFM2 DYNLT3 NME4 SH3BP5L RAP2A CYFIP1 CCND3 LAMB3 FBXO45 IGF2BP3 PTPRM EMP2 PGAM5 CTSH BUB3 VOPP1 CLTB ADAM12 GBP4 IFIT2 FHIP2A C3AR1 SATB2 ATXN7L3 CHIC1 RELL1 NAV3 PJA2 UNC13B ADCY9 IL15RA PITPNM2 AGA C18orf32 DNASE1L1 UGP2 APLP2 TNFRSF10B LAMC1 PAG1 LXN PGM1 NRAS RMDN1 ING2 PALLD ARHGAP5 CKS1B SLC26A2 PTPRA MSRB3 PPP2R5A PARP3 OXTR CST7 ZNF429 ACOX2 ARL5A EHMT2 PARPBP SVBP RP2 PRC1 PSMB8 TRUB1 CXorf38 DR1 TGFBR3 FRMD4A GIPC1 ZNF107 RTCA TCN2 TSHZ1 HELZ2 TMTC4 GALNT1 ATRAID VPS26B RPH3AL GALM BRPF3 PEX2 EMP1 CMBL GALNT2 IFIH1 CDC7 ARL6IP5 ANKRD13A MAP4K4 RNASEL STIMATE PCMTD1 EDN2 HIPK3 DPY19L1 SNUPN MGAT5B SCAF8 HEATR5A SGMS1 TRAM1 TSPAN17 PLPP3 RFFL ADAM10 HMGB1 ZNF616 HMGN4 TRIM25 ATG10 C10orf88 SLC12A9 UBE2K GCLM AHNAK SHISA2 ZDHHC2 DGKE ITM2C ZYG11B TMEM33 CNPY4 CREB3L1 HNRNPUL2 CAPN5 TMEM164 MACF1 MXRA8 GTSE1 ABRAXAS1 TIMP2 TRAPPC11 C8orf44-SGK3 HS2ST1 TRIP11 HCFC2 EOGT MFSD8 CALHM3 TMEM120A SEPTIN10 SERPINB7 PTGR2 HDAC6 ELOVL1 POFUT1 C12orf43 LIPA CTTN TRIQK EREG IFI6 CYTH4 SLC25A12 CDS2 DENND4C CKLF BST2 CST2 CCBE1 SLC38A10 KLF3 GTF2H3 GYS1 SLC22A4 CNIH4 KIF14 BUB1 ABHD5 SAFB2 HEG1 ATP9B ZMPSTE24 COL6A3 YTHDF3 TUBD1 STX3 PGAP3 TRIM47 ZBTB20 ZNF318 IRF9 TICAM2 TENT5A TBCB MIDEAS FAM114A1 ADAMTSL4 C14orf119 SGK3 UACA MAK16 POLR1F SLCO4A1 FTSJ1 CEP89 METTL13 CTSO CEP15 INVS IVD ZNF697 BLOC1S6 CBR3 AK1 DPYSL3 EIF2S3 GOLM2 BICRAL HERC4 EPN2 C1orf21 C6orf89 NEK2 INPP4A COL1A2 PEX13 DCBLD2 SERINC3 OSBPL6 CCNJ NUCB2 APOBEC3B C3orf52 ECE1 CEP250 SMIM29 RBM43 TPR MANF PTX3 CCDC15 ACTL6A SLC31A1 TNFSF10 MKNK1 EIF2D WBP11 PLXNA1 RNF181 ANXA7 CDC42BPA IFI27L2 CYB5R3 TGFB1 KBTBD7 KCNJ15 SLC46A3 MAP3K12 TMEM97 LMO4 S100A11 IFI27 VANGL1 ABHD14B RNF217 VAMP8 ZC3HAV1 HOMER3 PTK6 WDR47 GPSM2 WASHC5 STARD8 TMEM44 GPER1 PSMB9 ZNF175 SLC2A1 DOP1B MPZL1 RAP2B FNTB IDH1 TMEM101 HDGFL3 RBM7 GAB1 STX12 ENPP1 AQP11 ARFIP1 PLIN3 STING1 FAM120A SYAP1 COMMD2 FH RBM47 DOLK CIAO1 TRIM65 DBNL CAPG PHAX GSDMD STRBP NDRG3 TINF2 SLC2A6 HLA-E COG7 MED21 ANLN NME6 ADIPOR2 ASPM TRIM3 PRDX3 TMEM209 MOCS3 TGM2 PGM3 APTX PARVA ZNF217 ABCG2 CDC42BPB POLH COQ5 EPOR PDZD11 CAVIN1 ZNF22 TNFAIP8 SEPTIN4 PC PIP4K2B SLC29A1 BTBD3 TCEA1 PPM1M FOXRED1 SYNE3 KLF7 FAABTP CPT2 ABL1 ATP11B TNS2 HPF1 CDC50A TARS2 DDIT4 TRNAU1AP EXOC1 PKNOX1 PODXL C19orf33 TDP2 MET ATF6B MAP2K6 DISP2 ITGA5 YWHAG IKZF2 LIFR MYO10 TXNDC15 SRPX CDK14 NUFIP2 PAWR UBA7 RUFY3 ARL6IP1 KBTBD4 TPBG BLTP1 PLEKHA5 GNS SCYL3 AP4E1 DUSP19 AIM2 RAB38 SMARCA2 PARP12 PURA NFATC2IP RARRES2 IL17RC COL5A1 SNTB2 NFS1 ABI1 SYTL4 RFX7 DYNLT1 UEVLD SNX4 TTC9C BMP2K USP35 RSU1 MPDU1 PLEKHB2 TIMP4 FSCN1 FAM161B TRIM2 MYBL2 CERK WASL NMRAL1 SPPL2A CEP164 STRN3 TGFBR1 ASB8 SBF2 VPS26C TRIOBP ATG16L2 CYP20A1 INTS7 PPP2R5D FLNC MMP16 ISCU RUFY2 ETFDH MR1 RAET1E ITGB1 TRIM45 CUL9 CCNA2 CYP4V2 NLRC5 MARF1 FBXL2 CLTCL1 CDC123 IRF2BP2 EDEM1 CTSB CDKN2D BEND6 CALU LMLN FBXO27 CHSY1 TMEM135 MOB3A ELMOD2 SRPK2 RTL3 SF3B3 CAV1 APPL2 FKBP2 ATOSB CDK2AP1 CTSW H2AJ SNX14 CEP85L PRKCE ARID4B TMEM131 DBT BPNT2 OTUD4 ARF6 ADGRE5 KIAA0232 COPB1 OTUB2 SNX29 DHX58 PTPN18 TRAK2 LOXL2 MMP14 ROBO4 NCK1 SH3RF3 SERPINB8 RNF215 CSF1R AHRR SLC16A5 SLC26A6 STARD3 PPIL3 BTBD6 PPP2R3A NECTIN2 COL8A1 CYLD FAM3A C5orf24 EML2 ANKRD54 RGS12 ARL2BP LCLAT1 CSRP1 MTHFR SRD5A3 CST1 TCAIM PYROXD2 SLC25A11 NSUN4 CRLF3 GNA15 CLIC4 COL17A1 FADD ZNF792 SEPTIN6 CCNB1IP1 RSBN1L LRRC58 IFITM1 DCTN6 TMOD3 CYB5R4 CDIN1 NCEH1 HJURP CALM1 RBMS1 SHISA4 SERPINH1 CDKN1B RTL8C AASDHPPT SPATS2L SKIC3 DNAH2 PNRC2 PIGK B4GALT6 FKBP14 FLVCR2 UBE2E3 NOX5 PRKCSH TNFRSF10A ORAI3 AGTRAP DDX60 SMARCAL1 SHLD2 LFNG RCSD1 PGRMC1 MT2A XRCC5 WNT5B OIP5 ZMAT5 MAMLD1 RHOU FLNB NRBP2 DTX3L HRH1 GLCE GSTK1 KIF1B PLEK2 FAM8A1 AKNA SOCS6 ATP2C1 TCF25 MBNL1 LDLR NAP1L5 AIP SEMA4B GTF3A C4BPB THAP6 ZFP37 LOXL4 COXFA4 ENTPD4 BTN3A2 MSLN IRF2BPL RAB14 CD9 SLCO1B3 SHISA5 TMC7 CBR4 LIMS1 TRIM21 MCRIP1 RAB20 DCTN3 ATAD2B CAV2 MGME1 PRXL2A CCSAP KRT81 TTC39C SIKE1 INSC YME1L1 PIK3R1 RAB11A GPX8 MATCAP2 APEH CD34 RNF149 SFXN3 TEX264 LPCAT2 BTBD9 DCTN1 FAM131A IGFBP4 KLHL28 FZR1 CENPT TTC7A PTPN4 RALGPS2 AP3B1 KLF5 NUMB PLPP1 ISCA2 ELK3 ECM1 TCEAL8 KIF3A ITGAV ADAM9 CREBRF MAPK8IP3 GMIP PLCL2 ACP2 IQCE IFITM2 CDK5 SH3RF2 GNE WWP1 ZNF28 STAT1 ACTR10 GALNT7 TNKS2 F8 SLC25A5 MTRFR SP100 SLAIN2 ARL5B ERLEC1 ANXA2 TXNIP ERBB2 ITGA1 CROT SRGAP2 SNAI2 VPS28 STBD1 RRAS KIFC1 MAPK9 STAT6 LMBRD1 ARHGEF4 KDM1B TWF2 DNM2 SLC25A1 CD274 P4HB SNX2 LTBP2 THUMPD3 DHTKD1 ARAP1 CD81 CTBP2 TBCCD1 SOCS7 CIITA ARCN1 RHOC CC2D2A PI16 ZNFX1 LATS1 NPEPL1 LARP6 FERRY3 ABCA1 LBR CKAP2L YJU2B NTHL1 PTPN22 ESD USP12 PAPSS2 DYNC1I2 CASP8 KBTBD6 SUPT3H RALGAPA1 SNCG GMCL1 PPP4R2 AP1M1 ERGIC1 EML3 UBR7 PAPSS1 DNAJC18 STOML1 PPP1R18 FKBP5 VPS33A WASHC3 EDIL3 SCHIP1 SMPD1 TPM2 TCIRG1 STX18 ADAM8 OPA3 SEPTIN7 MYL12B AQP1 RNASET2 SUMF2 SLC17A5 PPP2R5E BNIP3L ALPK1 P3H1 GGCX JAK2 CRISPLD2 SH3BGRL3 STARD13 VSIR CCRL2 BID PHKB ORAI1 HK2 TAF7 EHF CHURC1-FNTB ZNF438 SPTLC2 RPS6KA3 RAB6A ZMYM2 RCCD1 DYNC2LI1 KIAA1143 SLC25A43 FGFR1 OPA1 TMBIM4 TMEM87B ABCB10 LOX NDUFA13 CMKLR2 FAM50B MLPH CAP1 SLC23A2 SLC37A1 NFIB LPIN1 C7orf25 TMBIM1 MYL6 COPS7A CENPL FNDC3B KIAA0319L KLHDC10 RETSAT TMEM117 TMX1 SH3D19 ZNF69 ANGPTL2 ODF2 NIBAN2 FSAF1 PPIL4 GLTP S100A3 CDC42SE1 CEP55 HOOK3 PTGFR ZNF280D ST3GAL2 NADSYN1 MINDY1 CCM2 MYH15 TMEM127 TMEM106B COL16A1 PPT2 IL13RA1 TOGARAM2 MAP4K3 AP1S1 FAH TMEM144 ABHD13 DESI2 SCD5 SHOC2 ENTPD7 DGCR2 TGOLN2 SLC35A1 SENP7 SLC25A51 IFT46 PLEKHG4 ASPH PTTG1IP ZNF511 P2RY2 IGFBP7 ADAMTS15 SPIN2B HIRIP3 PLBD1 MTF2 ATP10D APOL3 COQ3 CYB5B DALRD3 HK1 CCNB2 GBP1 PPP1CA CCDC28B FHL1 ANXA1 ZNF816 DRG2 MVP IARS2 DEPDC7 B4GALT4 NFIA BCAR3 RNF103 IFI35 ABCB6 PDCD1LG2 JCAD ERLIN2 XAF1 ECH1 UQCR10 FKBP8 NDUFA5 ARSB ZBTB41 PSKH1 RPL39L ACTG1 SLC35D2 APOBEC3D SLC41A3 SUV39H2 RNF13 TNRC6C MLXIP PPP2CA CPT1B C1RL RSAD2 NECTIN3 GNG11 TMEM35B RGL1 TRIP10 ZNF333 PKD2 SIPA1 CLEC2D KBTBD3 ARHGAP31 ACSL4 SIRT7 SUCO OS9 SFR1 ABHD11 PCYOX1 SLC12A6 IFNAR1 ABHD2 ABITRAM TPM4 TPK1 PDGFRB SKIC2 SFT2D2 STX1A MRC2 DCAKD SYNE1 EVI5 R3HDM1 TUBA1C ACOT9 MYBL1 MEGF9 CCPG1 ATP5MC2 APPBP2 S100A4 PRNP IFI16 CALHM2 GM2A POLD4 GAS6 S100A10 CREB5 PLAT CBX5 YWHAZ SACK1A HLA-A NPTN HM13 CEP112 SCNN1A ANXA6 ZBTB43 PAFAH1B1 SRPRB ZNF518B ZNF106 FECH GGT1 GSDME MAVS ZNF681 OSBPL7 LTBR ISY1-RAB43 COMMD8 TRERF1 SNRNP35 RNF6 TSEN15 SNX21 SPATA20 PXMP4 PTPRG TMEM161B SMTN GSN HGS OSBPL9 TIMMDC1 ZNF367 SEC22C CDCA3 DCUN1D1 BIN1 TECPR1 FAM149B1 MSANTD4 UBE2Q1 CAVIN2 MTRES1 ADAM17 RGS3 MVB12A APOL6 ANTXR2 CNOT12 POMGNT1 ST13 TIPARP RBPJ PRR14L OAS1 PTPRJ LHFPL6 LRP1 RPL7L1 DNAJC25-GNG10 TLR3 RAB36 ITFG1 LMBR1L NSD2 ITPR1 FAM13C PTPN12 CCDC47 SEC62 DGKA OSTF1 CST4 GNG5 H6PD KIF2A KCTD18 TMEM14A FAM177A1 SELENOF SRD5A1 WDFY2 NAB2 IL17RD NUP62 HDHD2 BAG2 ALAD PDIA4 SEPTIN9 SLC9D1 ANKMY2 RNF128 PEX10 CASK CTPS2 N4BP2 MYDGF LASP1 WDR1 SRPX2 TOPBP1 AGPAT4 S100A2 GNG10 RAD1 PI4K2B CEP19 NCOA2 SLC67A1 ESPL1 TENT5C CASTOR1 EVI5L PRPF6 SYCP2L VTA1 BFAR TCF19 ERAP2 ARL16 TMED7-TICAM2 DOCK2 COPG2 ZNF140 FAF2 PPP1CC VSIG10 LNPK PRICKLE2 ENC1 KIFBP RPS6KA4 DARS1 PLEKHF1 DIXDC1 COPA TIMP1 SNX33 HLA-DMA CD68 ADCY7 TTC39B PCGF1 ABCC10 FLT3LG TDP1 SLC35B2 PSRC1 PGM2L1 PEX12 SMAD5 MMUT GPR39 BLOC1S5 CCNQ PARP14 DYNC1LI2 PPM1B OSR1 STAC OTUD1 STK10 SH2B3 TTLL1 PANK3 RASA2 ISG20L2 OSBPL8 RPL7A IL17RE IQCJ-SCHIP1 TUBGCP2 STK26 PMM1
